Paper: PMC3253556
Source: Rummagene, which extracts columns of genes from supplementary tables. Genes are given as human symbols even where the study used another organism, and not in the table's order.

Column: v1.xml-Table_1-Gene_name
Genes (8): AFP CD44 PROM1 KRT19 ITGA6 KIT CD34 THY1
